Source: Rummagene, which extracts columns of genes from supplementary tables. Genes are given as human symbols even where the study used another organism, and not in the table's order.

Genes (7): PTGS1, ALOX5, LTA4H, F10, F7, PTGS2, CASP3
Column: 13020_2020_Article_392.nxml--Proteins
Caption: binding energies from Vina docking were collected. The docking details are shown in Table **2**  Information on molecular dockingPTGS1PTGS2ALOX5CASP3F7F10LTA4H

Paper: PMC7584092
